Paper: PMC1557811 (part 5 of 7)
Source: Rummagene, which extracts columns of genes from supplementary tables. Genes are given as human symbols even where the study used another organism, and not in the table's order.

Column: nar_gkl529_gkl529_Supplementary_Table_1.xls-Chrom7_G4-HGNC
Caption: [Supplementary Material]
Genes (498): TRIM50 POLD2 PEX1 SEMA3A ATXN7L1 ZKSCAN5 BPGM PHF14 UBE3C TRIP6 LUC7L2 MOGAT3 SRI DGKB TAS2R16 CLCN1 TAC1 RALA FERD3L ABCF2 EIF3B GALNT17 PPP1R3A SEMA3C VGF PILRA THAP5 NUDCD3 SNX13 CARD11 LEP FIS1 FAM20C GLCCI1 SLC12A9 ANLN PCOLCE CAV1 SLC4A2 ZSCAN21 LAMB1 MKLN1 TYW1 FOXP2 IFRD1 AOAH DDC ANKMY2 RAC1 STX1A RNF133 NME8 MKRN1 ATP6V1F CD36 EIF4H AGFG2 NOS3 LAMB4 CALD1 GIMAP8 CADPS2 TWIST1 SSBP1 GJE1 SMARCD3 ZNF394 MLXIPL MAFK GPR141 RBM28 RHEB GIMAP4 AGAP3 REPIN1 PKD1L1 LIMK1 NPY PDK4 ATP6V0A4 RARRES2 TTYH3 GRM8 COL26A1 FBXL13 OR2A14 FAM3C OR2A2 XRCC2 HBP1 OR2A42 AUTS2 WNT16 RASA4 FKBP14 CRHR2 CDK13 CDK6 PLEKHA8 ZNF282 CYTH3 MGAM SLC25A13 GNB2 IRF5 NUP42 SNX8 CYP3A7 PTN RPA3 CTTNBP2 PURB MCM7 FBXO24 DLX5 FKBP6 ORC5 TRPV5 CYP51A1 SLC26A5 IMMP2L PTCD1 INHBA FIGNL1 KRIT1 DBNL TRIM4 TRIM56 SEMA3E BRAF GNG11 ZC3HC1 GPNMB ZP3 AKAP9 TFEC CALN1 FASTKD4 TAS2R41 AHR UPK3B BRI3 TAX1BP1 OR2F2 NUDT1 ZNF3 SLC29A4 TMED4 KLF14 CLIP2 GCK EPHB6 PGAM2 ZNF467 SGCE RCC1L TAS2R4 GPR37 BAIAP2L1 HOXA2 GIGYF1 DYNC1I1 ZPBP PRKAR2B BLVRA EN2 ZYX CLDN15 GSDME PSMC2 BCAP29 RFC2 ZNF12 ASL KMT2C LSM5 WNT2 RSBN1L PSMA2 SLC26A3 GPER1 IQCE OR2AE1 SLC13A1 DNAJB9 GNGT1 OGDH CPA1 PHKG1 DNAH11 VKORC1L1 TAS2R38 HUS1 BET1 RHBDD2 ITGB8 TOMM7 MYL7 GRM3 ARPC1A TSC22D4 MRPS17 PHTF2 EGFR ZKSCAN1 POLM ZNF107 ABHD11 MDH2 ZNF273 HOXA11 CPA5 AP1S1 SLC37A3 CYP2W1 PTPRN2 DLD CPVL ARF5 SDK1 PIP HOXA4 SMURF1 SDHAF3 HOXA3 AEBP1 HDAC9 HOXA9 EPDR1 KCND2 STRIP2 AGR2 DNAJB6 CASP2 HOXA10 PLOD3 ADAP1 MRM2 NPC1L1 ADCK2 ST7 CREB3L2 IGFBP1 SUN3 FSCN3 ADAM22 TBL2 AZGP1 DOCK4 CFTR GUSB CYP3A4 ABCB5 LHFPL3 GNA12 GCC1 MEST TRIM73 SEMA3D OR9A2 SNX10 CREB5 GIMAP7 PRSS1 ZNF138 RAMP3 STARD3NL SHH H2AZ2 POP7 IKZF1 SBDS NAMPT STEAP2 OSBPL3 CAPZA2 WASL GTF2I NDUFB2 CHN2 CLEC5A ABCA13 NDUFA5 ASB10 PRPS1L1 EPHA1 NCF1 ASB4 COG5 SCRN1 RNF32 EPO FSCN1 TFPI2 ING3 BAZ1B EXOC4 MEOX2 RPL41 FGL2 ATP5MF C1GALT1 BUD23 HTR5A MDFIC NIPSNAP2 CHST12 INSIG1 PTPN12 AP4M1 NPTX2 ASIC3 SSC4D RBM33 CRYGN DMTF1 EIF2AK1 HOXA6 KCNH2 CDK5 FBXL18 SP4 CHRM2 KMT2E SERPINE1 SOSTDC1 METTL27 CLDN3 ANKRD7 COXFA4 LRRN3 MTPN SKAP2 LMTK2 MTERF1 CNTNAP2 ACHE OR2F1 AASS CUX1 ADCY1 GLI3 ZNF655 VPS41 DNAJC30 NSUN5 CPA2 NPSR1 ZNF277 CYP3A43 CCM2 AQP1 HNRNPA2B1 MRPL32 AKR1D1 GPR85 LANCL2 HIBADH NT5C3A DGKI CLDN12 GPR22 GHRHR PDAP1 TRPV6 TPST1 GIMAP2 ARHGEF5 MNX1 KDELR2 ZCWPW1 PMPCB ERVW-1 MRPS33 HYAL4 ZNHIT1 NUP205 ASZ1 GRB10 BZW2 ASNS PAXIP1 IMPDH1 ABCB1 YWHAG PON3 FZD1 CYP3A5 TAS2R5 EZH2 STAG3 OPN1SW ARPC1B OR6V1 ZAN CBX3 SLC13A4 CCT6A STK17A CALU PTPRZ1 MRPS24 CPA4 NOM1 ACTB ZNRF2 ICA1 POLR2J GPC2 ZNF398 KCTD7 VIPR2 OR2A12 STK31 PRKAG2 HOXA13 AKR1B1 FKBP9 FZD9 PDIA4 MOSPD3 KEL PPIA CCL24 BCL7B SPAM1 DDX56 LSM8 EVX1 NEUROD6 HOXA1 HIPK2 GPR146 ZC3HAV1 CCL26 TBX20 FASTK ADCYAP1R1 IFT22 TAS2R40 KBTBD2 TFR2 SPDYE1 ACTL6B COBL SP8 CEP41 CHCHD3 COL1A2 AKR1B10 NXPH1 GTF2IRD1 TAS2R3 CHCHD2 GALNTL5 ELMO1 CLDN4 CUL1 IL6 ELN POR SRPK2 SUMF2 SMO SFRP4 DPP6 TES TBXAS1 TAF6 PIK3CG CPSF4 PMS2 SLC26A4 GNAI1 HSPB1 HECW1 HIP1 CBLL1 IGFBP3 PON1 MAD1L1 OR9A4 GALNT11 INMT HOXA7 OR2A7 AMPH HGF RP9 GIMAP5 HOXA5 CROT PSPH NFE2L3 CACNA2D1 GAL3ST4 EPHB4 UBE2D4

Column: nar_gkl529_gkl529_Supplementary_Table_1.xls-Chrom6_G4-Ensembl_ID
Caption: [Supplementary Material]
Genes (706): TPD52L1 LAMA4 DLK2 GRM4 NFKBIE FANCE MTO1 GPR6 RPP40 SLC29A1 LATS1 RIOK1 OR2A4 CAPN11 MRAP2 DDX39B ATXN1 IER3 SRF AK9 IL17F HECA OR12D3 KCNK5 TBXT NT5DC1 CUTA TEAD3 GSTA3 ZNF184 FILIP1 MAS1 IYD F13A1 SMPD2 KHDC1 GLP1R GJB7 ARID1B SYNJ2 RGS17 FAM50B OARD1 ADGRG6 ADGRF5 ADGRF1 GRM1 AGPAT4 SLC35D3 DCBLD1 C6orf62 IRF4 ARG1 TNXB ZSCAN16 CCR6 MYLK4 GCLC FHL5 CEP85L DEF6 ULBP1 TRERF1 SLC16A10 RPS10 RWDD2A MRPL18 CDKN1A TRAM2 SLC22A7 PPIL1 NKAIN2 GNMT LMBRD1 CRYBG1 USP49 TCP1 PTP4A1 TREML1 EYS FIG4 PGBD1 ZNF322 SMAP1 HMGN4 ADTRP VEGFA CDC40 UFL1 SNAP91 TAF11 ASCC3 RTN4IP1 PNISR HDGFL1 UBE3D PLN BICRAL COL19A1 CDKAL1 IP6K3 LTV1 ITPR3 KATNA1 TSPYL1 BAG2 MAPK14 AKAP12 PGC MEP1A SERINC1 CRIP3 SFT2D1 FRK PRSS16 TAP1 CLPS EEF1A1 PRIM2 RIMS1 SAYSD1 HCRTR2 TRAF3IP2 STX7 SCML4 CALHM4 PAQR8 ZNF165 TBP FUCA2 SLC17A1 TCP11 RIPK1 TFAP2A SMPDL3A MTCH1 DDX43 FAXC DNAH8 ZKSCAN4 LGSN FRS3 FUT9 PLAGL1 PTCRA TUBB2B GCM2 ULBP2 CNPY3 CALHM6 SMIM29 XPO5 QKI FBXO30 RPF2 ULBP3 RNASET2 FOXQ1 ETV7 RSPH3 VIP MEA1 HMGA1 DLL1 SCUBE3 PHF10 MOXD1 NRSN1 TFAP2B MCUR1 ARMC12 H3C12 SPDEF PPARD BTN3A1 TBCC YIPF3 SACK1B SLC39A7 ALDH8A1 SLC2A12 ALDH5A1 WDR27 HIVEP1 SYNGAP1 TMEM14A GUCA1B PLA2G7 SMOC2 RNGTT OPN5 CUL7 MUCL3 ADAT2 FOXF2 BCKDHB GFRAL AFG1L MAP7 RSPO3 CRISP1 PDE7B H2AC11 ZKSCAN8 TIAM2 NMBR MCM9 ARMC2 TAB2 STK38 RREB1 MTFR2 H1-5 TAAR6 TSPYL4 VNN2 VNN1 H4C8 CDC50A DSE CYP39A1 OGFRL1 SOBP PDE10A KIAA0319 MAN1A1 ROS1 MDN1 SAMD3 RHAG TAAR8 ADGRF4 GPX6 SLC22A2 THEMIS DST MCHR2 LRFN2 TMEM14C DACT2 TAAR2 TTLL2 SLC17A5 POPDC1 MTHFD1L PPIL4 MED20 ARFGEF3 ZNF318 GSTA5 TREM2 PDCD2 PRDM1 AHI1 AKAP7 ZSCAN12 AARS2 ZBTB24 CCDC167 IPCEF1 TNFAIP3 APOBEC2 HDAC2 MYLIP ZNF76 RRP36 C6orf58 H2BC1 H1-1 CNR1 MYO6 ELOVL5 NHLRC1 EXOC2 HTR1E PERP KLC4 SLC35B2 SLC17A3 SYNE1 ZSCAN9 SSR1 FRMD1 HLA-DQA1 KLHDC3 SF3B5 ABT1 WASF1 DYNLT2 PDSS2 HACE1 SERPINB9 LCA5 SERPINB6 MDGA1 RPL10A HTR1B CALHM5 FAM8A1 CDYL SPACA1 GPLD1 GOPC BPHL GRIK2 DUSP22 RIPOR2 SYNCRIP BNIP5 WRNIP1 ID4 NCOA7 NFYA KIF13A SMIM8 UNC93A OSTM1 PM20D2 TINAG HSP90AB1 SLC26A8 GPRC6A MOCS1 DYNLT1 HSF2 NR2E1 COL9A1 KCNQ5 EPB41L2 TTK HLA-DRB5 PEX3 RNF217 FAM217A EEF1E1 VARS2 DNPH1 HEY2 TMEM217 MAD2L1BP IGF2R BTN2A1 CDC5L BTN1A1 SLC22A16 IL22RA2 ZKSCAN3 RARS2 LHFPL5 B3GAT2 CLIC5 TFAP2D CD109 PXDC1 MRPL2 C6orf118 SLC60A2 MYCT1 DRC5 KCTD20 PRR18 ATG5 ZBTB2 METTL24 HMGN3 VGLL2 KIAA1586 H4C3 ACAT2 SIRT5 UBR2 PCMT1 SEC63 LYRM2 PSMB1 SCGN MCM3 ENPP1 BCLAF1 CCN6 MRPS18A PRSS35 ECHDC1 SNX3 HBS1L GLO1 TBPL1 SLC18B1 TJAP1 H2AC7 GSTA4 POLR1C GJA1 FABP7 FBXL4 SLC17A2 BRPF3 KLHL32 FYN C6orf141 FOXP4 TBC1D32 CAP2 CD83 ANKRD6 KPNA5 CLPSL2 GCNT2 ENPP4 IL17A MAP3K7 CASP8AP2 EPM2A C6orf89 RRAGD FNDC1 NQO2 TMEM63B TULP1 FBXO9 CGAS PGK2 PPP2R5D MMS22L CEP57L1 GINM1 PNPLA1 PPIL6 BEND6 PAK1IP1 RBM24 TREML4 TREML2 DEK LRRC1 HLA-DQB1 SLC25A27 TTBK1 OLIG3 TREM1 H2BC13 ZDHHC14 SLC35A1 PTPRK PPP1R14C SNRPC MED23 SHPRH POU3F2 TENT5A RSPH9 COL10A1 DCPH1 FAM120B PXT1 RAB23 THBS2 RANBP9 EDN1 GTPBP2 SNX9 PHF1 SNRNP48 HFE RPS6KA2 UQCC2 AKIRIN2 KLHL31 ACOT13 GABRR1 TPMT H1-2 MTRF1L BLOC1S5 ARHGAP18 IFNGR1 FBXO5 CCDC28A RAET1L CD2AP ZNF451 H2BC11 RAB32 NUS1 ENPP3 L3MBTL3 TPBG SLC17A4 MLIP E2F3 WTAP CUL9 CLDN20 ADGRB3 TNFRSF21 ORC3 DOP1A UBE2J1 KIF25 PRPH2 TRMT11 FLOT1 MRPL14 COL12A1 GFOD1 H2AC13 H2AC6 GCM1 ABCC10 H1-4 TULP4 HMGCLL1 NRN1 SENP6 MAP3K4 TBC1D22B DAAM2 SNX14 IL20RA LY86 SRPK1 TXLNB PLG TMEM14B HEBP2 PIM1 CD164 MPC1 BACH2 LIN28B ZSCAN26 SASH1 GMNN MAPK13 PHACTR1 KIAA0408 LAMA2 POPDC3 UNC5CL ZFAND3 RSPH4A QRSL1 PACRG CENPQ FGD2 NOX3 FAM184A PACSIN1 CCDC170 CRISP2 ZUP1 FOXO3 RPS12 KIF6 MMUT MDFI PHIP SFTA2 MTRES1 RNF182 RAET1E AIG1 NT5E SLC22A3 H1-3 PRP4K MAP3K5 KHDRBS2 COL21A1 TAAR1 KCNK16 UTRN CCN2 SLC22A1 TAAR5 NDUFAF4 MRS2 TCF19 ILRUN COQ3 TFB1M BYSL TDP2 CMTR1 DTNBP1 NUP153 PEX6 CCNC PRKN TUBB2A ESR1 GMDS RUNX2 PEX7 H1-6 ASF1A ATAT1 SUPT3H UST PNRC1 AMD1 CPNE5 SRSF3 NRM GJA10 CRISP3 BMP5 ECI2 SIM1 HINT3 GUCA1A REV3L DSP MRPS10 PRL PGM3 BTN3A2 H2AC1 SOX4 TUBE1 CAGE1 EYA4 IBTK VTA1 BMP6 PNLDC1 GPR31 NEDD9 JARID2 FOXC1 TAGAP SLC22A23 SRSF12 TFEB FKBP5 PI16 RNF8 LEMD2 MAK ENPP5 CGA BAK1 RNF144B MYB NCR2 PHF3 CNKSR3 NUP43 BTN3A3 CYB5R4 SGK1 ELOVL4 MICAL1 GPR63 GTF3C6 H2BC5 ERMARD MDC1 HUS1B IMPG1 TRIM38 STXBP5 CITED2 SESN1 OR2B2 ME1 MANEA CCND3 EPHA7 FARS2 ANKS1A RCAN2 BTN2A2 TCF21 POLH CILK1 EZR REPS1 COX7A2 SERPINB1 TSPO2 OPRM1 RFX6 PREP NKAPL KCNK17 PRDM13 PKHD1 RWDD1 MLN H2BC12 LRP11 CEP162 H4C11 BLTP3A HIVEP2 POLR1H SDHAF4 GABRR2 PHACTR2 HLA-DRB1 PTK7 SERAC1 GMPR CDK19 ELOVL2

Column: nar_gkl529_gkl529_Supplementary_Table_1.xls-Chrom6_G4-HGNC
Caption: [Supplementary Material]
Genes (657): GUCA1A FOXO3 H2AC1 SCAND3 PREP SLC35B2 POU3F2 KLHDC3 PPIL1 LRP11 RNF144B SNX9 RWDD2A KCNQ5 MDGA1 PTPRK EXOC2 RPL10A NRSN1 FANCE RPP21 OR14J1 TFAP2A SLC60A2 CDC50A MED23 SLC17A4 TSPYL1 DNAH8 FRMD1 ABT1 TIAM2 ZNF76 ATXN1 NT5DC1 MAK CMTR1 PRIM2 HMGN4 RIPK1 CILK1 PHACTR1 PDE7B FRS3 PCMT1 KIAA0408 TTLL2 DUSP22 KIAA0319 CCHCR1 H1-6 ADGRB3 PRL FGD2 TCF21 SAMD3 COX7A2 SLC16A10 IRF4 TRAF3IP2 APOM GFOD1 SLC2A12 BTN1A1 TNXB H1-1 CYP21A2 RGS17 CAP2 OR12D2 DYNLT1 USP49 ZBTB22 SLC17A3 TFEB LTB FBXO5 TPBG ZNF184 HCRTR2 MRS2 DYNLT2 SPACA1 VNN2 H2BC14 H3C1 ENPP5 BMP5 H2AC12 SYNJ2 GPLD1 HECA SF3B5 TREM1 NUP43 RPS10 DDR1 OR5V1 FHL5 FOXC1 ZKSCAN4 TUBE1 GJB7 DLL1 PHF10 KIF13A GPR31 H4C7 HEY2 TDP2 CLPS AGPAT1 NUDT3 NR2E1 H2BC12 TNF CCNC GRM1 SCAF8 THBS2 KIF25 NHLRC1 TFAP2D IER3 TAF11 MAP3K7 TRIM10 PSMB8 PIM1 MRPS18B PLN SPDEF RNF39 FBXO30 PNRC1 POLR1C DAXX ZDHHC14 ARHGAP18 RXRB TSPYL4 HACE1 H2BC13 CDC5L TAAR2 UBR2 LAMA4 OGFRL1 PRKN FUCA2 ABHD16A NOL7 POPDC1 ADGRG6 PLA2G7 GRM4 OR2J3 MAP3K5 MYO6 VPS52 NRM KIFC1 QKI ZNF165 OSTM1 PRSS35 FBXL4 CCND3 H1-3 OR2J2 HSD17B8 GPR63 HLA-F DDO TMEM14C RWDD1 FBXO9 ESR1 SERPINB9 RNGTT BCKDHB TPMT GPR6 IMPG1 IL17A ORC3 CDK19 MCM3 IGF2R SERPINB1 LHFPL5 PPP1R11 SMPDL3A UBE2J1 ATF6B PRR3 BRPF3 ZSCAN9 WRNIP1 SLC22A1 SLC29A1 DLK2 L3MBTL3 EGFL8 PEX7 ZBTB2 FAM120B H2BC11 TNFRSF21 PPIL6 PPP2R5D LATS1 RTN4IP1 RNF8 SASH1 DDAH2 HS3ST5 QRSL1 NEDD9 HLA-E ZKSCAN8 PSMB9 IL22RA2 GTF2H4 SNX3 BACH2 PTK7 B3GAT2 H2AC6 ELOVL4 FAM50B GNMT TXNDC5 EPM2A DEK BTN3A2 HMGA1 KHDRBS2 MYB SERPINB6 AKAP12 FLOT1 MMUT LGSN SLC17A2 IP6K3 NUP153 BAG2 SLC22A3 MANEA SRSF3 BTNL2 MTFR2 TREML2 PGM3 SYNCRIP DHX16 GTPBP2 PSORS1C1 AMD1 CCN2 GSTA5 GPRC6A PI16 UTRN TRIM15 ZSCAN16 SNX14 AKAP7 VARS2 CD2AP RNF217 PTP4A1 TCP1 SLC26A8 ECI2 WASF1 ENPP4 POLR1H BTN2A2 H2BC1 MUCL3 MTHFD1L HLA-DPA1 PGC BYSL PBOV1 HLA-C CGA PSMB1 UNC5CL ABCF1 PDE10A XPO5 MPC1 GPX6 MDFI SYNE1 OPRM1 MICA CDC40 FKBP5 TAAR8 ITPR3 TREML1 ADGRF4 LRFN2 RPS18 ZBTB9 ALDH8A1 LEMD2 HLA-DRA HLA-DPB1 OR2W1 DTNBP1 SOX4 TULP4 H2BC3 UNC93A EYA4 OLIG3 MAD2L1BP H2BC5 NCR2 CYP39A1 TTK GSTA4 FUT9 RPS12 PLAGL1 GSTA3 PACSIN1 MAS1 NCOA7 MAN1A1 RAB23 TFB1M SCUBE3 SLC22A2 ASCC3 TBXT ATG5 C4A ALDH5A1 TAB2 MRPL18 HDAC2 ELOVL2 EEF1E1 NFYA NQO2 TAP1 RARS2 TFAP2B TBCC HMGN3 LSM2 ADAT2 SLC25A27 PEX3 POLH TAAR6 RSPH3 H1-2 AHI1 GMNN ULBP3 PXT1 HLA-DOB NRN1 CCR6 FIG4 CRISP1 GSTA2 SLC35A1 ZKSCAN3 RREB1 SOD2 COL12A1 KLHL32 PRSS16 SMPD2 ZSCAN26 GABRR2 NFKBIE NT5E E2F3 BCLAF1 ZSCAN31 GCNT2 DXO GMDS GMPR CDKAL1 EEF1A1 UFL1 TRIM31 DSP EDN1 SLC22A16 PEX6 KIAA1586 JARID2 MAPK14 TRERF1 PRP4K PGK2 RPF2 VGLL2 AARS2 ZNF322 CTAGE6 SLC35D3 TBP RNASET2 SRF FYN CFB SUPT3H MYCT1 RAET1L WTAP AGER TMEM14A MAS1L RIOK1 PACRG BAK1 HSF2 ME1 LY6G6C TAGAP ARG1 FRK NEU1 ZNF311 IL20RA MARCKS HEBP2 HLA-DMB TRAM2 KPNA5 CNPY3 HLA-DOA MYLIP RAB32 CD109 APOBEC2 BTN3A3 H1-4 MRPS10 KCNK16 PPARD EZR NELFE MTO1 MAP7 WDR46 H4C1 MDC1 CDSN HTR1B NFKBIL1 PNLDC1 GUCA1B ACOT13 MDN1 SGK1 PERP LY6G5B FKBPL RGL2 GLP1R HFE NOX3 GCLC GABRR1 FAM8A1 IFNGR1 CRIP3 CUL7 HIVEP1 CD83 SKIC2 COL21A1 EPHA7 RSPH4A TAPBP STX7 TULP1 F13A1 MSH5 ZFAND3 ZBTB12 AGPAT4 IL17F TAAR1 COL9A1 BRD2 HUS1B RPP40 RHAG HIVEP2 RAET1E ASF1A OR2B3 RNF182 SIM1 IBTK SLC17A5 H2AC11 RANBP9 TBC1D22B EPB41L2 NMBR SNRPC LTA ULBP2 TREML4 TAP2 HMGCLL1 HLA-DMA PLG DDX43 MAP3K4 GLO1 SCGN TTBK1 RRAGD MOG PHACTR2 COL11A2 AIF1 H2AC7 ENPP3 TNFAIP3 MLN MEP1A VIP CITED2 SEC63 MEA1 TREM2 PHIP GCM2 AFG1L COL10A1 PBX2 H1-5 GJA1 RPS6KA2 ANKS1A WHR1 TRIM26 COL19A1 CNR1 ROS1 TUBB UST HINT3 H2AC15 TENT5A H2BC15 PRDM1 COQ3 TMEM14B TINAG PDCD2 FARS2 CASP8AP2 MAPK13 ACAT2 DEF6 MCHR2 PHF3 FOXF2 SSR1 MICAL1 PRDM13 ZBTB24 PKHD1 PFDN6 SHPRH ARFGEF3 CDYL POU5F1 GSTA1 FOXQ1 KCNK17 DACT2 DSE ZNF318 NOTCH4 LY86 KLC4 RUNX2 HLA-DQB1 PM20D2 CAPN11 PPP1R14C GTF2H5 RFX6 OPN5 KATNA1 OR2B2 CSNK2B RING1 CLDN20 H2BC17 PPIL4 PPP1R10 PSORS1C2 CDKN1A BTN3A1 FOXP4 ZSCAN12 DAAM2 TSPO2 ULBP1 TRIM38 HBS1L SNAP91 CPNE5 ADGRF1 GABBR1 OR2A4 FILIP1 GPX5 MRPS18A SERAC1 SPATS1 SLC17A1 OR12D3 MICB H2BC9 BMP6 H2AC4 TEAD3 FABP7 PAK1IP1 TPD52L1 TAAR5 PGBD1 STK38 GCM1 CRISP2 PHF1 CRISP3 GRIK2 ID4 VNN1 TBPL1 HTR1E KCNK5 ETV7 PTCRA MTRF1L

Column: nar_gkl529_gkl529_Supplementary_Table_1.xls-Chrom5_G4-Ensembl_ID
Caption: [Supplementary Material]
Genes (670): SSBP2 GABRA1 THOC3 CDC42SE2 ERCC8 CDC25C LHFPL2 PRKAA1 RAB3C GAPT COL23A1 HSD17B4 AHRR SRD5A1 OTP CPEB4 TRIM7 FBXL17 MRPS30 EFNA5 ADCY2 NPM1 PCDH12 FLT4 PFDN1 PCDHB4 MARCHF6 AFAP1L1 SDHA HK3 GLRA1 CANX CCNG1 TERT PAIP1 ZNF346 UQCRQ HDAC3 CYSTM1 SOX30 MGAT4B C6 FOXI1 KCTD16 SLC6A18 FER FBXO38 RGMB CENPH NDUFAF2 TENT4A CKMT2 ADAMTS12 HOMER1 MTRR TARS1 DAB2 PROP1 MARCHF3 ADAM19 CEP72 ARRDC3 MED7 HCN1 DNAJC21 RPS14 PDZD2 CDC20B ZFYVE16 CSF1R CAPSL SFXN1 KCNIP1 PCDHB1 AP3S1 GRPEL2 JADE2 TNFAIP8 TCOF1 TAF7 LYRM7 SLC1A3 CD14 SPRY4 PCDH1 IGIP GEMIN5 NRG2 SLC27A6 CMYA5 C7 MRPS27 NME5 GFPT2 LARP1 C5orf15 ENC1 SERINC5 GTF2H2 SPOCK1 FBXO4 GOLPH3 PRR16 TMEM167A NADK2 BTNL8 PDLIM4 SEMA6A SH3RF2 ARSI GNPDA1 SPINK1 BTNL3 RFESD CD74 ZNF366 ADGRV1 KGD4 AFF4 HSPB3 UTP15 CAMK4 RAPGEF6 CCDC112 NDUFS4 ARB2A LMNB1 TMED9 PRRC1 LIX1 CSNK1A1 ZDHHC11 HAVCR1 UBE2D2 ANKRD34B NSUN2 PDE4D EGR1 PANK3 LARS1 SPMIP10 OTULINL SEMA5A CSNK1G3 PDLIM7 SMAD5 G3BP1 BOD1 FGF10 IL4 IL3 SH3TC2 LOX IL5 TNIP1 SREK1 UBE2B LPCAT1 ERAP2 KIAA1191 HMGCR CDH10 TRIM52 FBN2 CCDC152 OCLN FYB1 PRR7 NKX2-5 AK6 STING1 BRIX1 SLC12A2 GPR150 GZMA GABRA6 PCDHB7 DHX29 NIM1K MBLAC2 GHR ZNF354C CTNNA1 SLC23A1 ST8SIA4 CDX1 FAT2 TMEM267 ITK STARD4 SLC45A2 NDUFA2 FSTL4 HRH2 RBM22 HEXB SPARC PDE8B DEPDC1B NSA2 FBXL7 MACROH2A1 PCDHGA2 CLK4 PHYKPL SNX24 MSH3 SGTB CATSPER3 PKD2L2 SLCO4C1 CAMLG UGT3A2 CARD6 WDR36 RELL2 HARS2 TSPAN17 NREP GRK6 RICTOR ZMAT2 ITGA2 KDM3B FBXW11 PCDHB5 LIFR TRIP13 IL17B KIAA0825 FAM151B RXFP3 RHOBTB3 SLC36A1 MAPK9 DNAJC18 DIMT1 CNOT6 UNC5A DNAH5 PSD2 LCP2 PCDHB15 FCHSD1 ANKHD1 HNRNPA0 SLC35A4 SLC22A4 IL12B IL7R ISOC1 PCSK1 ARSK RNF145 JAKMIP2 SHROOM1 C1QTNF3 AGGF1 MEGF10 TBC1D9B MZB1 FGFR4 EBF1 C5orf24 F12 YIPF5 OSMR LRRC70 SLC26A2 NSD1 RGS14 ARAP3 SPINK14 MAP1B ZNF608 ADRB2 NUP155 NUDT12 SRFBP1 NDUFS6 BHMT TMEM161B DCTN4 ZNF622 RPS23 DPYSL3 PLPP1 PCDHB9 PPARGC1B OR2Y1 MFAP3 ARL10 SLC25A46 CXCL14 GRAMD2B SPINK6 GPR151 SAR1B DBN1 FST ABLIM3 RAI14 YTHDC2 FAM13B PTCD2 DUSP1 CD180 CCNB1 KCNN2 IRX4 RPL26L1 ESM1 IL6ST FGF1 WDR41 FAM81B CDH18 MTREX MACIR MOCS2 ZNF474 CLINT1 GRM6 PPIC PELO SUB1 PRDM9 HAVCR2 HIGD2A CCNH BASP1 HAPLN1 MROH2B MRPL36 FNDC9 PAM AGXT2 TRIM41 ATOX1 DRD1 PCDHB11 ROPN1L NUDCD2 GPBP1 CDKL3 SNCB SREK1IP1 KIF3A MED10 HMMR PITX1 PPWD1 TLX3 PPP2CA SLF1 TTC1 THBS4 FAM170A GPX8 HMGCS1 RASGRF2 HSPA4 NOP16 SQSTM1 SPINK7 SLC6A7 PLCXD3 SRP19 DMGDH UBTD2 CAMK2A ANXA6 CCL28 BRD9 ZNF354B ETF1 CTNND2 BTNL9 PCDHB8 RARS1 GIN1 NSG2 CDH9 SPEF2 F2R SCAMP1 PGGT1B REEP5 BDP1 RNF44 PARP8 CARTPT RNF14 SIL1 MYOZ3 TMED7 HNRNPH1 NHP2 PDE6A SLC30A5 MRNIP DMXL1 ANKRD55 RAD1 TXNDC15 GABRG2 POC5 CLTB NDFIP1 RUFY1 ARHGAP26 GARIN3 SLC38A9 LNPEP TMEM171 LECT2 GDF9 MAT2B PPP2R2B DIAPH1 DDX4 SLC34A1 HINT1 ZCCHC10 ERGIC1 HBEGF RAD50 DTWD2 PLK2 GFRA3 HTR1A SOWAHA PAIP2 SKP2 BHMT2 F2RL2 TMEM174 FAF2 TENT2 PURA CAST ERAP1 APBB3 PCYOX1L CDO1 KIF2A SPINK5 NNT RETREG1 GM2A PCDHB6 ANXA2R C5orf34 NIPBL CCT5 ATPSCKMT PCDHB3 CLPTM1L HTR4 FASTKD3 MEF2C NMUR2 MTMR12 CXXC5 CHD1 TNPO1 CENPK ZFR ADAMTS19 CDH6 SNCAIP PRELID2 P4HA2 TBCA SPDL1 ADAMTS2 MATR3 TRIM36 NR3C1 MCC CETN3 CCNO BTF3 EPB41L4A GALNT10 SGCD SPATA9 UGT3A1 RAB24 PIK3R1 C9 ANKRA2 TIMD4 ATP6V0E1 KIF20A IRX1 RASA1 MRPL22 CPLANE1 F2RL1 LMBRD2 RNF130 ACTBL2 SLC22A5 RMND5B ZNF354A MYOT FCHO2 SLC36A2 ARL15 CPLX2 GFM2 LEAP2 LVRN MAN2A1 APC TRPC7 ATG12 SLU7 SLC25A48 IQGAP2 SNX18 GABRB2 RAD17 WDR55 ZFP2 TTC33 NKD2 RANBP3L ATG10 PTTG1 DOCK2 CCDC69 SYNPO PCDHB12 FEM1C STC2 LRRTM2 ACOT12 IL13 POU4F3 BNIP1 CERT1 EMB DDX46 SCGB3A2 LSM11 PJA2 SLIT3 TCERG1 ARHGEF37 DOK3 HSPA9 RASGEF1C LMAN2 PCBD2 DDX41 ARSB PCDHB13 CDH12 SETD9 KCNMB1 SAP30L SLC12A7 TAS2R1 CCDC127 SLC36A3 CREBRF PRLR JMY FAM53C EXOC3 KLHL3 HAND1 WWC1 PHAX WNT8A CDC23 ADRA1B TPPP HARS1 GABRP PCDHA6 MIER3 WDR70 TRAPPC13 MCCC2 PTGER4 NLN UIMC1 CSF2 CWC27 FGF18 C5orf46 UBLCP1 C5orf22 SLC25A2 TGFBI RPL37 EGFLAM OXCT1 CHSY3 POLR3G DELE1 ANKH TRIO HMHB1 COMMD10 HNRNPAB N4BP3 MSX2 CRHBP ADAMTS16 MARVELD2 IL9 FTMT PPIP5K2 CMBL SKIC3 TCF7 C1QTNF2 TMCO6 CCDC125 PCDHB2 GRIA1 IL31RA CNOT8 IRF1 NR2F1 XRCC4 NEUROG1 POLK SH3PXD2B GCNT4 TRIM23 ZCCHC9 SLC9A3 IK THG1L COX7C GDNF TIGD6 FABP6 ZBED3 AP3B1 ZNF300 GPRIN1 PDGFRB SIMC1 ZNF454 NPR3 DROSHA FAM174A MAML1 PRELID1 TSLP DAP CDHR2 EDIL3 SKP1 OR2V2 RIOK2 VCAN FAM114A2 BRD8 ELL2 SLC6A3 ALDH7A1 SMN1 ELOVL7

Column: nar_gkl529_gkl529_Supplementary_Table_1.xls-Chrom5_G4-HGNC
Caption: [Supplementary Material]
Genes (488): ANXA6 EGR1 TIMD4 KCNIP1 HSPA9 KCNN2 CERT1 ZMAT2 DNAH5 FEM1C HBEGF OTP PANK3 NDUFS6 HAPLN1 CRHBP FGFR4 COMMD10 IRX4 DELE1 PCDHB1 PCDHB11 ZCCHC9 PDE8B PDGFRB AP3S1 NEUROG1 GOLPH3 ITK FOXI1 NPM1 SLF1 IRX1 WNT8A C7 CWC27 KCTD16 ZDHHC11 PAIP2 ELL2 HAND1 SPARC FER IL13 BASP1 SPOCK1 YTHDC2 NSD1 GDF9 TRIO SLC25A2 GALNT10 AMACR DOCK2 C1QTNF2 CSNK1G3 AGGF1 ABLIM3 BTNL9 SLC45A2 TRIM7 PHAX COX7C SNCB IRF1 RAB3C MTRR FSTL4 CCL28 MAP1B SFXN1 APC SSBP2 ESM1 WDR36 PLK2 PRLR NDUFA2 DDX41 ALDH7A1 SLC36A1 HSPB3 PAM TTC1 WDR41 PDE6A DUSP1 DAB2 KIF20A SLC9A3 PPARGC1B SGCD DDX46 SRP19 ERCC8 IL5 PURA PARP8 HTR4 FLT4 TBCA BHMT LRRTM2 NR2F1 PCDHGA10 SERF1A SCGB3A2 ATG10 MAPK9 TRIM23 SLC12A2 NUDCD2 HNRNPAB NAIP XRCC4 KGD4 LMAN2 MFAP3 MYOZ3 OSMR DBN1 SLC6A18 ATG12 TENT4A SPINK5 UBE2D2 IL7R PRR7 NUP155 JADE2 GRIA1 RHOBTB3 PLPP1 VDAC1 IL4 PCDHB8 CDX1 RASGRF2 PCDHB3 CLK4 SOX30 PTCD2 DHFR PAIP1 SLC6A7 NDUFS4 ENC1 EXOC3 PPP2CA ELOVL7 PCDH12 HARS2 C9 POLR3G PFDN1 GRM6 OR4F29 GTF2H2 CARD6 TRIM36 MAN2A1 DPYSL3 MSX2 GRPEL2 ZBED3 ADAMTS16 SMN1 PCDHA11 RPS23 CD14 GRK6 OR2Y1 ARAP3 GEMIN5 GPR151 MACROH2A1 NIPBL SCAMP1 PCDHB16 FBXO4 FGF10 SLC36A2 GABRA1 ANKRA2 GLRA1 CDC23 TGFBI MOCS2 KCNMB1 SREK1 ZNF354A IL12B TAS2R1 NSUN2 LARS1 THOC3 IL31RA RPL37 ARRDC3 PCSK1 IQGAP2 ZNF354B GM2A SH3PXD2B SKIC3 HK3 DIAPH1 HMGCR SLC30A5 CATSPER3 TCF7 CDH10 BRD8 SELENOP LMNB1 PRDM9 IL3 MYOT GPR150 DDX4 TAF9 FCHSD1 HEXB PCDHB7 SEMA5A IL17B SLC22A4 VCAN FBN2 MCC STC2 ANKHD1 DND1 ETF1 SMAD5 ZNF300 SLC27A6 CETN3 PTGER4 SLC35A4 PGGT1B NUDT12 BHMT2 ATOX1 ST8SIA4 TICAM2 NMUR2 FGF1 GNPDA1 DMGDH CKMT2 PELO HMMR CDH18 CSF2 ADAMTS2 TNFAIP8 NHP2 MRPL36 FTMT CDC25C CAMK4 MEF2C KLHL3 TRIM52 ITGA2 TRPC7 PJA2 HNRNPH1 CNOT8 DOK3 NKD2 TARS1 P4HA2 IK STARD4 ADRA1B ADAM19 HMGCS1 PDLIM4 CCNH COL23A1 PRKAA1 SRA1 CPEB4 RNF44 TERT CTNNA1 CXCL14 RPL26L1 SLC12A7 LSM11 LCP2 SKP1 ZFYVE16 UNC5A THBS4 DAP UBE2B SAR1B KDM3B DCTN4 WDR55 PPP2R2B MCCC2 SNX24 HOMER1 NME5 PROP1 ZNF346 HDAC3 MSH3 MATR3 SRD5A1 HCN1 FBXO38 NNT GZMA FABP6 BOD1 C1QTNF3 CHD1 NRG2 PDZD2 LHFPL2 MRPS27 PPIC RAD50 PCDHB15 TNIP1 EPB41L4A GABRA6 CCT5 PCDHB2 SLC1A3 BRD9 PDLIM7 SGTB TAF7 HAVCR2 TNPO1 CSF1R SQSTM1 IL6ST EDIL3 PCDHB6 POU4F3 LTC4S ADRB2 ROPN1L F2RL2 ANKH PCDHB13 KIF2A F2RL1 CENPH FBXW11 PLCXD3 LOX SH3RF2 MTREX ADAMTS12 RASA1 NR3C1 AP3B1 RUFY1 NDFIP1 TLX3 RARS1 HTR1A CD74 RNF130 CXXC5 CAMK2A ZNF622 CDC42SE2 SLCO4C1 SNX18 TCOF1 CDKL3 POLK PTTG1 CDH6 SDHA CCNG1 LIX1 SLIT3 SEMA6A SLC26A2 LECT2 DRD1 GABRB2 HSPA4 BNIP1 CDH12 DMXL1 NLN RPS14 TRIM41 FAT2 SNCAIP HARS1 SLC23A1 PCDHB12 PIK3R1 FBXL7 LIFR RBM22 AGXT2 GHR CDH9 ZNF608 GFRA3 PITX1 ZNF454 KIF3A HAVCR1 TIGD6 SPRY4 SPINK6 SLC34A1 GFPT2 PCDHB4 HNRNPA0 SLC22A5 ADGRV1 GFM2 RNF14 FST EBF1 CLTB TCERG1 ARSB DHX29 HINT1 FBXL17 ISOC1 IL9 DEPDC1B SLC6A3 MED7 ADAMTS19 LNPEP OCLN GABRG2 HRH2 RIOK2 CSNK1A1 GABRP ZNF366 SPATA9 RAD17 SPINK1 GPX3 CANX BDP1 HSD17B4 SH3TC2 MGAT4B BTNL3 FGF18 MAT2B CTNND2 CCNB1 ATP6V0E1 ARHGAP26 NKX2-5 MRPS30 RXFP3 NPR3 CAMLG AHRR TENT2 SLC36A3 PCDHB5 MXD3 FYB1 F2R F12 OXCT1 ZNF354C C6 EFNA5 OR2V2 RAI14 CDO1 MAML1 PSD2

Column: nar_gkl529_gkl529_Supplementary_Table_1.xls-Chrom4_G4-Ensembl_ID
Caption: [Supplementary Material]
Genes (601): MEPE SNX25 NDST4 CNGA1 FAM149A NPY1R HPF1 MANBA HELQ CCDC158 ADGRA3 TIFA FDCSP CD38 TBCK NPY5R MYOZ2 DNAJB14 DHX15 MFSD8 GABRA4 SLC10A4 STAP1 HSD17B11 ASPNAT FBXO8 NUP54 F11 SPATA4 TMPRSS11E PCDH7 BEND4 KLHL8 FAT1 NOP14 SEC24D CENPC TRAM1L1 GYPE SOD3 IL2 DDX60 RNF212 ZNF827 USO1 EREG KIAA0232 FABP2 RCHY1 GK2 LRRC66 SH3D19 TBC1D14 HSD17B13 SORCS2 GYPA CXXC4 CORIN TLR1 CHIC2 NDNF MRFAP1L1 SRD5A3 STPG2 ZNF518B EDNRA NCAPG RNF175 ADH7 NKX6-1 FAM114A1 MAML3 SCOC CXCL8 LYAR TIGD4 C4orf33 PRSS48 CCNA2 PDLIM5 GABRA2 RRH PIGG UGT2B4 TAPT1 ATP10D RAB33B NPFFR2 GRSF1 AMTN NFKB1 ARHGAP24 ZFYVE28 RASL11B ADAMTS3 MUC7 IGFBP7 ZGRF1 RAP1GDS1 UFSP2 UGT2B10 BLOC1S4 PPP2R2C SPRY1 PRKG2 ANKRD37 SPATA18 RASGEF1B PI4K2B NSD2 GRIA2 CXCL9 SLC4A4 SMR3B SGCB CENPU TMEM154 DRD5 UTP3 BDH2 IL15 PAPSS1 MARCHF1 WDR17 STATH CCDC110 SCLT1 PKD2 RASSF6 PCGF3 AASDH ACSL1 ZAR1 TXK FGA CABS1 FHDC1 MAP9 COMMD8 GUCY1B1 MSMO1 HTRA3 ENPEP YTHDC1 ATP8A1 OCIAD1 LIMCH1 DCK SPON2 AMBN UGT2B17 STIM2 SMIM14 NAA15 C4orf17 SLC30A9 CYTL1 WFS1 ARSJ GRID2 ZNF141 HMGB2 G3BP2 TBC1D19 IDUA TMPRSS11F AADAT PYURF HOPX PAQR3 ODAM CPE TMEM33 CASP3 ODAPH TMEM175 CISD2 ANKRD50 TBC1D1 TEC HGFAC DCHS2 SORBS2 ELOVL6 EVC CPEB2 CCKAR PRR27 SCRG1 HTT LGI2 GAR1 N4BP2 ACOX3 CYP4V2 ENPP6 EMCN LAP3 PDS5A DOK7 ELMOD2 LIN54 TRIM60 KLHL2 GAK PF4V1 BBS12 MTNR1A COL25A1 TLL1 NPNT LRPAP1 SCD5 LRP2BP NSUN7 CSN3 FAM13A SH3RF1 CLGN PAICS FGG KCNIP4 GASK1B TMEM156 ARFIP1 TMEM129 MFAP3L CCDC149 SDAD1 RBPJ COX18 PALLD GUCY1A1 RPS3A PF4 DCTD ANXA3 PGM2 WDFY3 CBR4 LAMTOR3 UGT2B28 BST1 TRMT10A SEPSECS TMPRSS11B NIPAL1 TMEM192 HERC6 EPHA5 UCP1 GABRG1 RPL34 HERC3 ARHGAP10 MAEA PDE6B HPSE SULT1E1 SH3TC1 CPZ SNCA MAPK10 TACR3 FGFR3 POLN RBM47 PCDH10 BMP3 OPRPN TRPC3 HNRNPDL ANK2 UBA6 TKTL2 ADAD1 BMP2K BANK1 ARAP2 APBB2 RUFY3 DKK2 SLC25A31 RXFP1 LRAT MMAA CXCL11 SEC24B SULT1B1 STOX2 TET2 ABRAXAS1 HTN1 ZFP42 NAP1L5 UGT2A3 SLC26A1 UBE2D3 AFP TLR6 GSTCD FGF2 SMIM43 SPP1 DGKQ TSPAN5 SLC9B1 ARLN GALNT7 THAP9 CFAP299 PLK4 WWC2 GPAT3 PDGFC FGFBP2 NEIL3 ANTXR2 COX7B2 NPY2R SEL1L3 JAKMIP1 SPCS3 PPARGC1A CYP2U1 ADD1 JCHAIN FAM241A PDCL2 GNRHR LRIT3 GSX2 ADH4 TLR3 CCNG2 MAD2L1 NMU PRDM5 GPR78 ATOH1 QDPR KCTD8 USP46 SLC2A9 CWH43 PPP3CA CDKL2 UCHL1 LEF1 TMEM165 UNC5C WDR1 KIT MRPS18C SPINK2 USP38 WDR19 ANXA5 PLA2G12A ABLIM2 PDGFRA PRDM8 TMA16 SHROOM3 MOB1B FGF5 UBE2K CXCL13 SETD7 KLB ENAM LETM1 RGS12 GRPEL1 SMARCAD1 PGRMC2 SMARCA5 ATP5ME PPEF2 KLKB1 KLF3 MRPL1 CXCL2 CEP135 PROM1 FGFRL1 MGST2 HNRNPD PRMT9 ENOPH1 KDR TMPRSS11A TRAPPC11 OCIAD2 ELF2 NAF1 CDS1 ADRA2C TRIM2 PPM1K PCDH18 SLC9B2 CCNI TIGD2 ABCG2 SLC25A4 HPGD GLDC ADH1A ALB POLR2B UVSSA CLOCK DSPP ADH5 AFG2A PPBP NEUROG2 ALPK1 PDE5A RHOH GATB PRSS12 MSX1 LCORL ADAM29 SRP72 BMPR1B NDUFC1 ING2 CAMK2D DDIT4L FBXL5 PPAT NFXL1 MCUB GPRIN3 SCFD2 INTS12 MRFAP1 OSTC NDST3 FIP1L1 EXOSC9 DMP1 IL21 PPA2 C4orf36 SMAD1 EXOC1 PRIMPOL SFRP2 C1QTNF7 DCAF16 CLCN3 METTL14 HAND2 AIMP1 MXD4 PHOX2B BBS7 GABRB1 FSTL5 MAB21L2 SPARCL1 AP1AR TACC3 INTU TMEM144 CXCL6 SLC34A2 C4orf50 PGCKA1 SLIT2 UGDH RPL9 PARM1 RWDD4 RAB28 CRMP1 TMEM128 CXCL5 STX18 FGB LARP1B UGT2B7 S100P CNOT6L AREG TRMT44 THAP6 SAP30 HSPA4L TMEM131L UGT2A1 SPMIP2 HHIP METAP1 NUDT6 MMRN1 CDKN2AIP SPOCK3 DCUN1D4 ZNF732 NUDT9 SLC39A8 PLAC8 PACRGL FRAS1 GLRB MED28 EVC2 H2AZ1 RNF4 REST GAB1 GC TNIP3 IBSP NKX3-2 CASP6 CPLX1 INPP4B MAN2B2 GNPDA2 ETFDH FGFBP1 PLRG1 CXCL10 CSN1S1 LNX1 SMR3A CHRNA9 TTC29 GUF1 TMPRSS11D NOCT FAM53A KLHL5 ANXA10 RBM46 TRIML2 SLC10A6 AFM FBXW7 ABCE1 OTOP1 AGA ETNPPL AFAP1 ABHD18 RFC1 PTPN13 VEGFC NOA1 SLBP ANKRD17 STK32B TMEM184C CFAP184 IRF2 EGF ARL9 LDB2 SLC75A1 GPM6A ANAPC4 MND1 TLR10 PDLIM3 NEK1 PDHA2 OTUD4 AFF1 ZBTB49 SLC10A7 LIAS SLC49A3 TRIML1 ADH6 GRK4 SEPTIN11 FAT4 SLC7A11 ART3 COPS4 SCARB2 PITX2 TDO2 CXCL3 COQ2 ASB5 PPID SEC31A NOAZFP NR3C2 DCLK2 HPGDS LRBA CTBP1 QRFPR

Column: nar_gkl529_gkl529_Supplementary_Table_1.xls-Chrom4_G4-HGNC
Caption: [Supplementary Material]
Genes (398): AMBN DCTD SMARCAD1 ADAMTS3 LAP3 CTSO METAP1 DHX15 GRK4 CXCL3 ZNF595 KLHL2 LEF1 IRF2 IL2 WFS1 INPP4B SLC26A1 CDKL2 PPEF2 MFAP3L NOCT ELMOD2 OTOP1 NFKB1 RAP1GDS1 CSN3 SPARCL1 PITX2 FGF5 SGCB CXCL5 OCIAD1 CNGA1 COMMD8 GATB KLHL5 WDR19 PDE6B PPP2R2C PGRMC2 SDAD1 RHOH TIGD4 FGA TRPC3 PLK4 KIT RNF175 NSD2 CHRNA9 TIGD2 PROM1 PPM1K UCHL1 RFC1 F11 DRD5 MAD2L1 ASIC5 BMP3 AFP ARL9 SMAD1 CCNA2 UNC5C PGM2 SULT1B1 TLR6 PPP3CA INTU SPON2 SLC39A8 CASP3 NEK1 SULT1E1 RXFP1 DCK RAB33B PHOX2B SAP30 MSX1 UBE2D3 ATP5ME SORCS2 TACR3 CPEB2 STK32B NUDT9 LIAS IL15 NPY2R NEIL3 EXOC1 GNPDA2 VEGFC DKK2 REST FGFBP1 ANXA10 MOB1B ING2 PDCL2 UGT2A1 CCNG2 SPCS3 CXCL6 ETNPPL PDLIM3 ALPK1 RAB28 MED28 NDUFC1 KCTD8 ETFDH FBXL5 CXXC4 NMU GBA3 CYP2U1 TRIM2 HSPA4L UCP1 CENPU RCHY1 QDPR TXK PDE5A NOAZFP GK2 FGB UGT2B28 TMEM184C CLOCK PKD2 HERC6 POLN MRPS18C CXCL9 TLR3 SLC30A9 PPBP UBE2K RASL11B AADAT ANXA5 CTBP1 LDB2 ALB LRBA CORIN SLC2A9 TLR10 CRMP1 GRPEL1 TRMT10A CXCL11 WDFY3 NPFFR2 ADH1A TBC1D14 AFM ZFP42 HTRA3 ARHGAP10 CXCL2 QRFPR GABRG1 MAB21L2 LAMTOR3 EREG AREG SH3TC1 TMEM33 HSD17B13 COL25A1 AGA FRAS1 FABP2 CNOT6L COX7B2 SLC25A31 PDHA2 CCKAR ZFYVE28 SCFD2 ANKRD37 HAND2 GC C1QTNF7 PAICS NR3C2 FBXO8 PLAC8 PAQR3 AIMP1 TBC1D19 CXCL8 GAB1 UGT2B4 TACC3 MMAA CXCL10 MAPK10 PRKG2 GLRB SLC25A4 HNRNPDL EVC SCARB2 MAEA GAR1 NPY5R MYOZ2 SLC34A2 KLF3 HNRNPD MAN2B2 HHIP TBC1D1 GPM6A SOD3 FGFRL1 PPAT ANAPC4 MXD4 SFRP2 FAM13A ABCG2 GUCY1A1 PF4V1 GABRA2 PF4 PLRG1 PRSS12 HGFAC RGS12 NAA15 ANKRD17 AFF1 THAP9 GALNT7 FSTL5 CD38 IL21 ANTXR2 TEC ATP10D SPINK2 CLGN GYPE KLKB1 HTT UGDH NDST4 LGI2 RBPJ CPZ PCDH7 CSN1S1 GRID2 NUDT6 CENPC PDGFRA SEC31A PDGFC CDS1 ACOX3 MTNR1A PPARGC1A BOD1L1 ADH7 ZNF141 NKX6-1 FAT4 FGFR3 BMPR1B ENPP6 RASGEF1B DCHS2 ADH6 RNF4 UGT2B7 UGT2B17 POLR2B LRPAP1 STX18 PPID GABRB1 LRAT SPOCK3 FGF2 TRIM60 TDO2 UGT2B11 S100P ADH5 UGT2B15 HSD17B11 MMRN1 THAP6 ADH4 EXOSC9 CXCL13 DMP1 UGT2B10 ADGRA3 IDUA ZAR1 EDNRA CLCN3 ENAM GABRA4 HTN1 PLA2G12A SMARCA5 MEPE KDR STIM2 HERC3 FIP1L1 SLBP FAM53A NEUROG2 DGKQ RPL9 PTPN13 RRH GUCY1B1 ATOH1 GNRHR RPL34 WDR17 MUC7 ATP8A1 MGST2 SPRY1 NKX3-2 GYPA ARAP2 OPRPN LETM1 TRAM1L1 GAK TLR1 SNX25 FGG SLC10A4 KLHL8 BANK1 CASP6 MAML3 JCHAIN DSPP ENPEP DDIT4L ELF2 BDH2 SEC24D ABCE1 CAMK2D RPS3A TLL1 SLC7A11 SRP72 NPY1R HMGB2 ASB5 SEC24B PCDH10 PRDM5 CHIC2 MSMO1 STATH CPE PAPSS1 AFG2A IBSP MANBA ZBTB49 COQ2 CCNI IGFBP7 COPS4 PCDH18 HPGD SNCA ANXA3 EPHA5 HPSE BST1 NAP1L5 H2AZ1 SLIT2 EGF ELOVL6 NDST3 ADAM29
